Paper: PMC11974131
Gene lists read by software from the paper's tables and supplementary files (Rummagene). Names were converted to human gene symbols, whatever the organism studied; row order is not kept.

Column: 41232_2025_371_MOESM1_ESM.xlsx-Table_S3-Unnamed_2
Genes (11): CD27, PTPRC, IL3RA, NCAM1, BSG, CCR7, CXCR5, CD14, CD4, CD38, KLRB1
